Paper: PMC5209742
Gene lists read by software from the paper's tables and supplementary files (Rummagene). Names were converted to human gene symbols, whatever the organism studied; row order is not kept.

Column: srep39786.nxml--S100_family
Caption: p = 0.0240 was associated with better prognosis in lymph node negative breast cancer. **Table 3**  Correlation of S100 members with different p53 status of breast cancer patientsS100A1S100A2S100A3S100A4S100A5S100A6S100A7S100A7AS100A8S100A9S100A10S100A11S100A12S100A13S100A14S100A16S100BS100PS100ZS100G
Genes (20): S100A10, S100A13, S100A7, S100A6, S100A7A, S100A9, S100A11, S100A8, S100Z, S100G, S100A3, S100A2, S100A5, S100P, S100A1, S100B, S100A16, S100A4, S100A14, S100A12
